Source: Rummagene, which extracts columns of genes from supplementary tables. Genes are given as human symbols even where the study used another organism, and not in the table's order.

Genes (1099): AAAS AARS2 ABCB7 ABCD3 ABCF2 ABT1 ACAA2 ACAD11 ACADSB ACAT1 ACO2 ACOT13 ACP1 ACSL3 ACTN4 ADAR ADH1A ADNP AFDN AFG3L2 AGPS AHCY AHNAK AK4 AKAP8L AKR7A2 ALDH18A1 ALDH1B1 ALDH5A1 ALYREF ANAPC1 ANAPC7 ANKRD28 ANLN ANP32E ANXA6 AP1G1 AP2A1 AP2A2 AP2M1 AP2S1 AP3D1 AP3S1 ARF4 ARF5 ARG1 ARHGAP21 ARHGEF2 ARID2 ARL8B ASPH ATAD1 ATAD3A ATP13A1 ATP1A1 ATP2A2 ATP5F1A ATP5F1B ATP5F1C ATP5MG ATP5MK ATP5PD ATP5PO ATP6AP2 ATPAF2 BAG2 BAZ1A BAZ1B BCAP31 BCAS2 BCLAF1 BLM BLMH BMS1 BPTF BUB3 BUD31 C1QBP CA1 CACNA1D CAD CALU CAND1 CAND2 CANX CAPN1 CAPZB CAT CBX1 CBX3 CBX5 CCAR1 CCAR2 CCDC137 CCDC152 CCDC47 CCDC88C CCNT2 CCT2 CCT3 CCT4 CCT5 CCT6A CCT7 CCT8 CD3G CDC16 CDC27 CDC42BPB CDC5L CDIPT CEBPZ CENPF CENPV CEP290 CEP70 CFAP20 CFAP44 CHAMP1 CHCHD3 CHD1L CHD4 CHD7 CHD8 CHERP CHTOP CIRBP CISD1 CKAP5 CKB CLIC1 CLIC4 CLPP CLTA CLTC CMAS CNIH4 CNOT1 CNOT9 CNP COA3 COPA COPB1 COPB2 COPE COPG2 COX15 COX4I1 COXFA4 CPNE3 CPSF1 CPSF2 CPSF3 CPSF6 CPVL CS CSRP2 CTNNB1 CTPS1 CTR9 CUL1 CYB5R3 CYC1 CYFIP1 DAP3 DBN1 DCAF7 DCD DCTN2 DCTN5 DDB1 DDOST DDX1 DDX17 DDX18 DDX21 DDX23 DDX24 DDX41 DDX42 DDX46 DDX49 DDX52 DDX54 DDX56 DERL1 DHCR7 DHRS7 DHRS7B DHX15 DHX16 DHX29 DHX30 DHX36 DHX37 DHX38 DHX40 DHX9 DICER1 DIMT1 DIS3 DKC1 DLAT DLD DNAAF5 DNAJA1 DNAJB11 DNAJC10 DNAJC7 DNMT1 DOCK11 DOCK4 DOCK7 DOT1L DPM1 DSC1 DSG1 DYNC1H1 E2F6 EBNA1BP2 ECH1 ECHS1 EDEM3 EEF1D EEF1G EEF2 EHMT1 EHMT2 EIF2AK2 EIF2S1 EIF2S2 EIF3A EIF3D EIF3F EIF3I EIF3K EIF4A3 EIF4B ELAVL1 ELL EMD EML4 ENO1 ENO2 ENOX2 EPB41L3 EPPK1 EPRS1 ERAL1 ERGIC1 ERH ERP44 ESD ESYT1 ESYT2 ETFA ETFB EWSR1 EXOC2 EXOC4 EXOC5 EXOSC2 EXOSC6 FABP5 FAF2 FAHD1 FAM120A FANCB FANCI FAR1 FASN FASTKD2 FASTKD4 FBL FBLL1 FBXL20 FEN1 FHL1 FIP1L1 FKBP8 FRG1 FUBP3 FUS GAR1 GATAD2A GATD3 GBP1 GEMIN4 GEMIN5 GEMIN6 GFM1 GFM2 GLRX3 GLS GMPS GNL3 GOT2 GPN3 GPX8 GRAMD1A GRSF1 GSTO1 GTF2B GTF2I GTF3C3 GTF3C4 GTF3C5 GTPBP4 GYS1 H1-10 H2AX HACD3 HACL2 HADHA HADHB HBB HBS1L HDAC1 HDAC2 HEATR1 HIGD1A HK1 HMG20B HNRNPA0 HNRNPA2B1 HNRNPAB HNRNPD HNRNPDL HNRNPF HNRNPH1 HNRNPH2 HNRNPH3 HNRNPL HNRNPUL1 HOMER1 HOMER2 HP1BP3 HSD17B12 HSD17B4 HSD17B7 HSDL1 HSP90AA1 HSPA14 HSPA2 HSPA5 HSPA8 HSPA9 HSPD1 HTATSF1 IARS2 ICE1 ICE2 IDH2 IDH3A IDH3B IFI16 IGF2BP1 IGF2R IGFBP3 IKBIP ILF2 ILF3 IMMT IMP3 IMPDH2 ING4 INTS11 INTS12 INTS2 INTS3 INTS8 IPO4 IPO5 IQGAP1 IQGAP2 IRS4 ITCH ITPR3 JAK1 JUP KATNAL2 KCTD2 KCTD5 KDM1A KIF11 KIF14 KIF20A KIF2A KPLCE KPNA2 KPNB1 KPRP KRT1 KRT18 KTN1 L2HGDH L3MBTL2 LAMP2 LAS1L LBR LEO1 LETM1 LGALS3 LGALS3BP LIG3 LIMA1 LIMS1 LLGL1 LLPH LMNA LMNB1 LMNB2 LMO7 LONP1 LRP2 LRPPRC LRRC47 LRRC59 LSM12 LTBP1 LTN1 LUC7L2 LYAR LYPLA1 LYZ MACF1 MACROD1 MACROH2A1 MAOA MAP1S MAPKAP1 MARS2 MAX MBD1 MCAT MCM10 MCM2 MCM4 MCM5 MCM6 MCM7 MDC1 MDH2 MDN1 MED14 MED17 MED22 MED27 MED4 MEIS2 MFAP1 MFGE8 MFN2 MGA MGST1 MGST3 MIA3 MKI67 MLEC MLF2 MLH1 MMS19 MOB2 MOV10 MRE11 MRM3 MRPL1 MRPL10 MRPL11 MRPL13 MRPL15 MRPL18 MRPL2 MRPL20 MRPL21 MRPL22 MRPL23 MRPL24 MRPL27 MRPL3 MRPL32 MRPL37 MRPL38 MRPL39 MRPL4 MRPL41 MRPL43 MRPL44 MRPL45 MRPL47 MRPL48 MRPL49 MRPL50 MRPL53 MRPL58 MRPS10 MRPS12 MRPS14 MRPS15 MRPS16 MRPS17 MRPS18B MRPS2 MRPS21 MRPS22 MRPS23 MRPS24 MRPS25 MRPS26 MRPS27 MRPS28 MRPS31 MRPS33 MRPS34 MRPS35 MRPS5 MRPS6 MRPS7 MRPS9 MRTO4 MSH2 MSH3 MTA1 MTHFD1 MTHFD1L MTHFD2 MTIF2 MTREX MTX1 MYBBP1A MYCBP MYEF2 MYH14 MYH9 MYL6 MYO1B MYO1C MYO5A MYO5B MYO6 NAP1L1 NARS1 NARS2 NAT10 NBAS NCAPD2 NCAPG NCAPH NCBP1 NDFIP1 NDUFA10 NDUFA13 NDUFA8 NDUFA9 NDUFB10 NDUFB4 NDUFS1 NDUFS2 NDUFS7 NF1 NHP2 NIFK NIPBL NIPSNAP1 NOC2L NOC3L NOC4L NOL9 NOLC1 NONO NOP14 NOP2 NOP58 NOSIP NPM1 NSF NSUN2 NSUN4 NT5C2 NT5C3A NT5DC2 NUCLEOLIN NUDT21 NUP107 NUP133 NUP155 NUP160 NUP188 NUP205 NUP210 NUP93 NUP98 NXF1 OAT OCRL OTUD4 P4HB PA2G4 PABPC4 PABPN1 PAF1 PARP1 PAXBP1 PBRM1 PC PCBP1 PCGF6 PCK2 PCNA PDCD11 PDCD6 PDGFA PDHB PDHX PDS5A PDZD8 PELP1 PFKL PFKP PFN1 PGK1 PGRMC1 PHB1 PHB2 PHF3 PHF6 PHIP PIGX PIH1D1 PITRM1 PIWIL4 PKM PKN1 PKN2 PKP1 PLAA PLRG1 PNN PNO1 PNPLA6 PNPO POGZ POLA1 POLD1 POLD3 POLDIP2 POLR1A POLR2A POLR2B POLR2C POLR2D POLR2E POLR2G POLR2H POLR2I POLRMT PPHLN1 PPIA PPIB PPIL1 PPIL3 PPIL4 PPM1A PPM1B PPP1CB PPP1R12A PPP1R7 PPP1R9B PPP2R1A PPP6R3 PRDX1 PRDX2 PRDX3 PRDX4 PRKCA PRKCD PRKDC PRMT5 PRP4K PRPF19 PRPF3 PRPF31 PRPF6 PRPF8 PSIP1 PSMA3 PSMA4 PSMC2 PSMC5 PSMD11 PTBP1 PTCD3 PTGES2 PTGES3 PTPMT1 PTPN1 PTS PWP1 PYCR2 QPCTL RAB14 RAB18 RAB1A RAB21 RAB2A RAB34 RAB35 RAB5C RAB7A RAB9A RABL3 RACK1 RAD21 RAD50 RADIL RAI14 RALY RAN RANBP2 RANGAP1 RAPGEFL1 RARS1 RBBP4 RBBP7 RBM12B RBM14 RBM17 RBM22 RBM28 RBM5 RBM6 RBM8A RCL1 RCN1 RCN2 RDH11 RDH14 RECQL RER1 REST REXO1 RFC1 RFC2 RFC3 RFC4 RFC5 RFLNB RHOT1 RHOT2 RIF1 RING1 RLF RMDN3 RNF2 RNF213 RNGTT RNH1 RNPS1 ROCK1 RPA1 RPA3 RPAP2 RPAP3 RPL10A RPL11 RPL12 RPL13 RPL14 RPL15 RPL17 RPL18 RPL18A RPL19 RPL21 RPL22 RPL23 RPL23A RPL24 RPL27 RPL28 RPL30 RPL31 RPL32 RPL34 RPL35 RPL35A RPL36 RPL36A RPL37A RPL38 RPL4 RPL5 RPL6 RPL7A RPL7L1 RPL8 RPL9 RPLP1 RPLP2 RPN1 RPN2 RPRD1A RPRD1B RPS11 RPS12 RPS13 RPS14 RPS15 RPS16 RPS18 RPS19 RPS19BP1 RPS2 RPS20 RPS23 RPS24 RPS25 RPS27 RPS27L RPS3 RPS3A RPS5 RPS6 RPS7 RPS8 RPS9 RRAS2 RRP15 RSL1D1 RSU1 RTCB RTRAF RUVBL1 RUVBL2 S100A7 S100A8 SAFB SAFB2 SAMD1 SAP18 SART1 SATB2 SBDS SBF1 SCAF1 SCAF11 SCD SCFD1 SCML2 SCO1 SCO2 SCRIB SCYL2 SDF4 SDHA SDHB SEC13 SEC22B SEC61A1 SEC61B SEC63 SEH1L SEL1L SENP3 SERPINB12 SETD1A SETD2 SF3A1 SF3A2 SF3A3 SF3B1 SF3B3 SF3B4 SF3B5 SFN SFPQ SFXN1 SFXN2 SFXN3 SFXN4 SIN3A SKA1 SKI SKIC3 SKP1 SLAIN2 SLC1A5 SLC25A1 SLC25A10 SLC25A11 SLC25A13 SLC25A3 SLC25A4 SLC25A5 SLC25A6 SLC27A3 SLC35B2 SLC3A2 SLIRP SLMAP SMARCA1 SMARCA5 SMARCAD1 SMARCB1 SMARCC2 SMC2 SMC3 SMC4 SMCHD1 SMPD4 SMU1 SNAP29 SND1 SNRNP200 SNRPA SNRPB2 SNRPC SNRPD1 SNRPD2 SNRPD3 SNRPE SNRPF SNU13 SNW1 SNX27 SON SORL1 SPCS3 SPEN SPIN1 SPIN3 SPINDOC SPTAN1 SPTBN1 SPTBN2 SRP14 SRP19 SRP54 SRP68 SRPRA SRPRB SRRT SRSF1 SRSF7 SRSF9 SSBP1 SSR1 SSR3 SSR4 SSRP1 STK38 STK38L STOM STOML2 STT3A STUB1 STX10 STX12 SUCLG1 SUGP2 SUGT1 SUPT16H SUPT6H SVIL SYBU SYNCRIP TAMM41 TANC1 TARDBP TARS1 TARS2 TASOR TBL3 TCEA1 TCP1 TECR TES TFDP1 TFIP11 TGM1 TGM3 TGM4 THEM6 THOC2 THOC3 THOC5 THOC6 THRAP3 TIMELESS TIMM50 TIMMDC1 TLN1 TMED10 TMEM109 TMEM11 TMEM223 TMEM70 TMPO TMT1A TMUB1 TNRC6B TOMM70 TOP2A TOP2B TP53BP1 TPI1 TRABD TRAP1 TRIM23 TRIM25 TRIM28 TRIM36 TRMT1 TRMT1L TRRAP TSFM TSLIG3A TTF2 TUBA1C TUBAL3 TUBB2A TUBB3 TUBB6 TUBGCP2 TUFM TXNDC17 TXNL4A U2AF1 U2AF2 U2SURP UBAP2L UBE2M UBL5 UBR4 UBTF UFL1 UNC45A UPF1 UQCRC1 UQCRC2 USP15 USP39 USP7 UXT VARS1 VARS2 VDAC1 VDAC2 VDAC3 VIM VIRMA VPS26A VWA8 WAPL WBP11 WDHD1 WDR18 WDR3 WDR33 WDR5 WDR70 WDR77 WIZ WWP1 XPO5 XPOT XRCC1 XRCC5 XRCC6 XRN2 YARS2 YBX1 YEATS4 YIPF5 YTHDC2 YWHAB YWHAG YWHAH YWHAZ ZBTB10 ZBTB2 ZBTB39 ZC3H11A ZC3HAV1 ZCCHC9 ZDBF2 ZFHX4 ZFR ZMPSTE24 ZMYM2 ZMYM3 ZMYM4 ZNF281 ZNF326 ZNF592 ZNF638 ZNF687 ZNF740 ZNF80
Column: mmc2.xlsx-Flag-TFIISmut-Unnamed_1
Caption: the interaction (Figure 1G), and the protein samples were subjected to mass spectrometry analysis (**Table S1**)  Table S1. Label-free Protein Quantification of FLAG-TFIISmut and RNAPII Immunoprecipitates, Related to Figure 1

Genes (1607): AAAS AARS2 AATF ABCD3 ABCE1 ABCF2 ABT1 ACAA1 ACAA2 ACAD11 ACADSB ACAT1 ACIN1 ACOT7 ACSL3 ACTBL2 ACTG1 ACTR1A ADAR ADNP ADNP2 ADSS2 AFDN AFF4 AFG2A AFG3L2 AGPS AGRN AHCTF1 AHNAK AIFM1 AIMP1 AIMP2 AKAP8L ALAS1 ALDH18A1 ALDH1B1 ALG1 ALG2 ANAPC1 ANAPC5 ANAPC7 ANKFY1 ANKRD13A ANKRD17 ANLN ANP32E AP1B1 AP1M1 AP2A1 AP2A2 AP2M1 AP3D1 AP3S1 APOBEC3C APOBEC3F APTX AQR ARAF ARGLU1 ARHGAP21 ARHGAP23 ARHGEF2 ARID2 ARIH1 ARMC5 ARMC6 ARRDC1 ASCC2 ASCC3 ASH2L ASNS ASPH ASPM ATAD1 ATAD2B ATAD3A ATAD5 ATF6 ATP13A1 ATP1A1 ATP2A2 ATP5F1A ATP5F1B ATP5F1C ATP5MK ATP6V0D1 ATR ATRX ATXN2 ATXN2L B3GALT6 BAG2 BARD1 BAZ1A BAZ1B BAZ2A BAZ2B BCAS2 BCLAF1 BCORL1 BEND3 BLM BMS1 BPIFA2 BPTF BRAT1 BRCC3 BRD7 BRD8 BRPF1 BUB1B BUB3 BUD13 BUD23 BUD31 BYSL C1QBP C1orf226 C1orf35 C9orf78 CACNA1D CACTIN CAD CAMK2D CAMK2G CAND1 CAPN1 CAPRIN1 CAVIN1 CBLL1 CBX1 CBX2 CBX3 CBX4 CBX5 CBX6 CBX8 CCAR1 CCDC12 CCDC137 CCDC47 CCDC59 CCDC86 CCDC9B CCNC CCNL1 CCNL2 CCNT1 CCT2 CCT3 CCT4 CCT5 CCT6A CCT7 CCT8 CD2BP2 CDC16 CDC20 CDC23 CDC27 CDC40 CDC42BPB CDC45 CDC5L CDC6 CDC7 CDC73 CDCA2 CDCA7L CDCA8 CDIPT CDK10 CDK12 CDK13 CDK5RAP3 CDK9 CDKAL1 CDKN2A CDKN2AIP CEBPZ CENPB CENPF CENPU CENPV CEP55 CEP78 CFAP20 CGN CHAF1A CHAF1B CHD1 CHD1L CHD2 CHD3 CHD4 CHD7 CHD8 CHD9 CHERP CHLSN CHTOP CIAO1 CIT CKAP2 CKAP5 CLASRP CLK1 CLK3 CLPB CLTC CMAS CMTR1 CNOT1 CNOT10 CNOT11 CNOT2 CNOT7 CNOT8 CNOT9 CNP COIL COPA COPB1 COPB2 COPE COPG2 COQ6 COXFA4 CPNE1 CPNE3 CPSF1 CPSF2 CPSF3 CPSF4 CPSF6 CSNK2A2 CSNK2B CSRP2 CSTF3 CTCF CTNNA1 CTNNB1 CTNNBL1 CTPS1 CTR9 CUL1 CUL3 CWC15 CWC22 CWC25 CWC27 CXXC1 CYB5R1 CYB5R3 CYP51A1 DAP3 DCAF7 DCD DDAH1 DDB1 DDOST DDX1 DDX10 DDX17 DDX18 DDX20 DDX21 DDX23 DDX24 DDX27 DDX28 DDX31 DDX41 DDX42 DDX46 DDX49 DDX50 DDX52 DDX54 DDX56 DDX6 DGKE DHCR7 DHRS7B DHX15 DHX16 DHX29 DHX30 DHX33 DHX34 DHX35 DHX36 DHX37 DHX38 DHX40 DHX57 DHX8 DHX9 DICER1 DIDO1 DIMT1 DIS3 DKC1 DLAT DLD DLGAP5 DMAP1 DNAAF5 DNAJA2 DNAJA3 DNAJB11 DNAJB12 DNAJB6 DNAJC16 DNAJC7 DNAJC9 DNMT1 DNMT3A DNMT3B DNTTIP2 DOCK11 DOCK6 DOCK7 DOT1L DPM1 DROSHA DSG1 DTL DUS3L DUSP11 DUSP12 DYNC1H1 DYNC2H1 E2F6 EAF1 EAF2 EARS2 EBNA1BP2 EDC4 EED EEF1G EEF2 EEFSEC EGFR EHMT1 EHMT2 EIF2A EIF2AK2 EIF2D EIF2S1 EIF2S2 EIF3A EIF3D EIF3F EIF3I EIF4A3 EIF6 ELAC2 ELAVL1 ELL ELL2 EMD ENO1 ENO2 ENTR1 EP300 EP400 EPB41 EPB41L3 EPB41L5 EPCAM EPRS1 ERAL1 ERC1 ERCC3 ERCC6 ERH ERI1 ERLIN2 ESCO2 ESF1 ESPL1 ESS2 ESYT2 ETFA EVI5 EWSR1 EXD2 EXOC1 EXOC2 EXOC4 EXOC7 EXOC8 EXOSC10 EXOSC2 EXOSC7 EZH2 FAF2 FAM111B FAM120A FAM32A FAM50A FAM76A FAM76B FAM91A1 FANCD2 FANCE FANCI FAR1 FARP1 FASN FASTKD2 FASTKD4 FASTKD5 FBL FBLL1 FDFT1 FEN1 FHL1 FIP1L1 FKBP8 FLII FOXC1 FRMPD3 FTSJ3 FUBP3 FUS FXR1 FYTTD1 GALK1 GALNT3 GAR1 GATA6 GATAD2A GATAD2B GBP1 GEMIN4 GEMIN5 GFM1 GFM2 GHDC GIGYF2 GIMAP5 GJA1 GLE1 GLRX3 GLS GMPS GNAI3 GNE GNL2 GNL3 GNL3L GPALPP1 GPATCH1 GPATCH11 GPATCH4 GPATCH8 GPN3 GPS1 GRAMD1A GRHPR GRK6 GRSF1 GTF2B GTF2H1 GTF2H3 GTF2H4 GTF2I GTF3C2 GTF3C3 GTF3C4 GTF3C5 GTPBP2 GTPBP4 GTPBP6 GUF1 GYS1 H1-0 H1-10 H1-2 H1-3 H1-4 H3-7 HACD3 HACL2 HADHA HADHB HAUS5 HAX1 HBS1L HCFC1 HDAC1 HDAC2 HDAC3 HDGFL2 HEATR1 HEATR6 HECA HELLS HELZ HERC2 HERC5 HIC2 HIRA HIVEP1 HK1 HLA-B HLTF HMCES HMG20A HNRNPA0 HNRNPA2B1 HNRNPAB HNRNPD HNRNPDL HNRNPF HNRNPH1 HNRNPH2 HNRNPH3 HNRNPL HNRNPLL HNRNPU HNRNPUL1 HOXD13 HP1BP3 HPS6 HSP90AA1 HSPA14 HSPA2 HSPA5 HSPA8 HSPA9 HSPD1 HTATSF1 IARS2 ICE1 ICE2 IDH2 IDH3A IDH3B IFI16 IGF2BP1 IGF2BP3 IGL ILF2 ILF3 ILK IMMT IMP3 INCENP ING1 INSC INTS12 INTS3 INTS6 INTS6L INTS7 INTS8 IPO4 IPO5 IQCB1 IQGAP1 IRS4 ISY1 ITPR3 IVNS1ABP IWS1 JADE1 JADE3 JAK1 JUP KANSL2 KAT5 KAT7 KDM1A KDM5A KEAP1 KHDRBS1 KIF13B KIF18B KIF1C KIF20A KIF23 KIF2A KIF2B KIF7 KIN KLHL15 KLHL21 KMT2A KMT2B KNL1 KNOP1 KPNA2 KPNA3 KPNB1 KPRP KRI1 KRR1 KRT1 KRT18 KTN1 L2HGDH L3MBTL2 L3MBTL3 LACTB LARP1 LARP4 LARP7 LARS1 LAS1L LBR LCOR LENG8 LEO1 LGALS3BP LGALS7 LHX1 LIG3 LIMA1 LIMS1 LLPH LMNA LMNB1 LMNB2 LONP1 LRCH1 LRCH2 LRCH3 LRIF1 LRP2 LRPPRC LRRC47 LRRC59 LRRFIP2 LRWD1 LSM12 LSR LTN1 LTV1 LUC7L LUC7L2 LUZP1 LYAR LZTS2 MACF1 MACO1 MACROH2A1 MACROH2A2 MAF MAFB MAGEB1 MAGED2 MAP2K7 MAP4K5 MAP7D3 MARS2 MAU2 MBD1 MBD2 MBD4 MBTD1 MCAT MCCC2 MCM10 MCM2 MCM3AP MCM4 MCM5 MCM6 MCM7 MDC1 MDN1 MED1 MED12 MED14 MED16 MED17 MED18 MED26 MED27 MED4 MED8 MEN1 METTL14 METTL3 MFAP1 MFN2 MGA MICU2 MKI67 MKRN2 MLF1 MLF2 MLH1 MLLT1 MMS19 MORC3 MORC4 MORF4L1 MORF4L2 MOV10 MPHOSPH10 MPHOSPH8 MPRIP MRE11 MRPL15 MRPL18 MRPL22 MRPL3 MRPL37 MRPL38 MRPL39 MRPL4 MRPL47 MRPS10 MRPS11 MRPS14 MRPS15 MRPS17 MRPS18B MRPS2 MRPS21 MRPS22 MRPS23 MRPS24 MRPS25 MRPS26 MRPS27 MRPS28 MRPS31 MRPS33 MRPS34 MRPS35 MRPS5 MRPS7 MRPS9 MRTO4 MSH2 MSH3 MSI1 MSI2 MSL1 MTA1 MTDH MTERF4 MTF2 MTHFD1 MTHFD1L MTIF2 MTMR1 MTMR6 MTPAP MTREX MUS81 MYBBP1A MYC MYCBP2 MYEF2 MYH14 MYH9 MYO1B MYO1C MYO1E MYO5A MYO6 N4BP2L2 NAA40 NACC1 NAP1L1 NARS1 NARS2 NAT10 NBAS NCAPD2 NCAPD3 NCAPG NCAPG2 NCAPH NCBP1 NCBP3 NCKAP1 NCOA6 NDC1 NDST2 NDUFA10 NDUFA13 NDUFA9 NDUFB10 NDUFS2 NDUFS7 NEB NEFL NEK2 NEK4 NF1 NFIC NFX1 NGDN NHP2 NHSL3 NIFK NIPBL NKAP NKIRAS2 NLE1 NMD3 NME4 NOA1 NOB1 NOC2L NOC3L NOC4L NOL10 NOL11 NOL12 NOL7 NOL9 NOLC1 NOM1 NONO NOP14 NOP2 NOP53 NOP56 NOP58 NOS1AP NOSIP NPHP4 NPM1 NPM3 NSD2 NSF NSMCE3 NSMCE4A NSUN2 NSUN4 NSUN5 NT5E NTHL1 NUCKS1 NUCLEOLIN NUFIP1 NUFIP2 NUMA1 NUP107 NUP133 NUP155 NUP160 NUP188 NUP205 NUP210 NUP37 NUP42 NUP85 NUP93 NUP98 NUSAP1 NVL NXF1 OBSL1 OCRL OGT P4HA1 P4HB PA2G4 PABPC4 PAF1 PAPOLG PAPSS2 PARD3 PARP1 PARP2 PATZ1 PAXBP1 PAXIP1 PBRM1 PCBP1 PCGF5 PCGF6 PCID2 PCK2 PCNA PDCD11 PDE12 PDHA1 PDHB PDHX PDK3 PDLIM7 PDS5A PEAK1 PELO PELP1 PES1 PEX1 PFKL PFKP PFN1 PHC1 PHC3 PHF10 PHF14 PHF2 PHF3 PHF5A PHF6 PHF8 PHIP PHRF1 PIAS4 PIH1D1 PIK3C2A PKM PKN1 PKP2 PLAA PLK1 PLRG1 PNN PNPLA6 PODXL2 POGZ POLA1 POLB POLD1 POLD3 POLDIP3 POLR1A POLR1B POLR1C POLR1E POLR1F POLR1G POLR2A POLR2B POLR2C POLR2D POLR2E POLR2G POLR2H POLR2I POLR2K POLR2L POLR3A POLRMT POP1 POT1 PPHLN1 PPIA PPIE PPIG PPIH PPIL1 PPIL2 PPIL3 PPIL4 PPOX PPP1CA PPP1CB PPP1CC PPP1R10 PPP1R12A PPP2R1A PPP4R3B PPRC1 PPWD1 PQBP1 PRCC PRDM10 PRDM2 PRIM1 PRKCA PRKCD PRKCI PRKDC PRKRA PRMT3 PRMT5 PRP4K PRPF19 PRPF3 PRPF31 PRPF38A PRPF4 PRPF40A PRPF6 PRPF8 PRPS2 PRPSAP1 PRPSAP2 PSMA4 PSMA6 PSMB1 PSMB2 PSMB3 PSMB5 PSMC1 PSMC2 PSMC3 PSMC4 PSMC5 PSMC6 PSMD1 PSMD11 PSMD12 PSMD13 PSMD3 PSMG1 PTCD3 PTDSS1 PTGES3 PTGR3 PTPN1 PTPN14 PTPRA PUF60 PUM1 PUM2 PUM3 PWP1 PWP2 PWWP2A PYCR2 R3HCC1 RAB34 RAB3B RAB7A RABL3 RACGAP1 RACK1 RAD18 RAD21 RAD50 RAD51C RAD52 RAD54L2 RADX RAE1 RAI1 RAI14 RALY RANBP2 RANGAP1 RAP2C RARS1 RBBP4 RBBP5 RBBP6 RBBP7 RBM12B RBM14 RBM15 RBM15B RBM17 RBM22 RBM25 RBM28 RBM34 RBM45 RBM4B RBM5 RBM7 RBM8A RBMX RBMX2 RBMXL1 RCC1 RCC1L RCL1 RCN1 RCN2 RCOR1 RCOR3 RDH11 RDH14 RECQL REXO1 REXO4 RFC1 RFC2 RFC3 RFC4 RFC5 RHOT1 RHOT2 RIF1 RING1 RINT1 RIOK1 RIOX2 RLF RLIM RMI1 RNF138 RNF2 RNF20 RNF213 RNF40 RNGTT RNH1 RNPS1 RP9 RPA1 RPA2 RPAP2 RPAP3 RPL10 RPL10A RPL11 RPL13 RPL14 RPL15 RPL17 RPL18 RPL18A RPL19 RPL21 RPL22 RPL23 RPL23A RPL24 RPL27 RPL28 RPL30 RPL31 RPL32 RPL34 RPL35A RPL36 RPL36A RPL36AL RPL37A RPL38 RPL4 RPL5 RPL6 RPL7L1 RPL8 RPL9 RPLP1 RPLP2 RPN1 RPN2 RPRD1A RPRD1B RPRD2 RPS11 RPS12 RPS13 RPS14 RPS15 RPS16 RPS18 RPS19 RPS19BP1 RPS2 RPS20 RPS23 RPS24 RPS25 RPS27 RPS28 RPS3 RPS3A RPS5 RPS6 RPS7 RPS8 RPS9 RPTOR RRBP1 RRP12 RRP15 RRP1B RRP7A RRP8 RRP9 RRS1 RSF1 RSL1D1 RSRC1 RTCB RTF1 RTF2 RTKN RTRAF RTTN RUNX3 RUVBL1 RUVBL2 S100A8 SACM1L SACS SAFB SAFB2 SAMD1 SAMM50 SAP130 SAP18 SAP30BP SART1 SART3 SATB2 SBDS SBF1 SCAF1 SCD SCFD1 SCML2 SCO2 SCP2 SCRIB SDC1 SDE2 SDF4 SDHA SDHB SEC13 SEC16A SEC22B SEC23A SEC23B SEC24A SEC24B SEC31A SEC61A1 SEC63 SEH1L SENP1 SENP3 SERPINB12 SERPINH1 SETD1A SETD1B SETD2 SETDB2 SETX SF1 SF3A1 SF3A2 SF3A3 SF3B1 SF3B3 SF3B4 SFXN1 SFXN2 SFXN4 SGPL1 SHPRH SIN3A SINHCAF SKI SKIC3 SKIC8 SKP1 SKP2 SLC16A1 SLC1A5 SLC25A1 SLC25A11 SLC25A13 SLC25A15 SLC25A3 SLC25A5 SLC27A2 SLC27A4 SLC3A2 SLFN11 SLTM SLU7 SLX4 SLX9 SMARCA1 SMARCA2 SMARCA4 SMARCA5 SMARCB1 SMARCC1 SMARCC2 SMARCD1 SMARCD2 SMARCE1 SMC2 SMC3 SMC4 SMC5 SMC6 SMCHD1 SMG1 SMG6 SMN1 SMPD4 SMU1 SND1 SNIP1 SNRNP200 SNRNP70 SNRPA1 SNRPD1 SNRPD2 SNRPD3 SNRPE SNRPF SNRPG SNTB2 SNU13 SNW1 SNX27 SON SOX4 SPEN SPOUT1 SPP2 SPTBN1 SPTLC1 SQOR SRBD1 SRCAP SRGAP1 SRP14 SRP19 SRP54 SRP68 SRPK1 SRPRA SRPRB SRRM1 SRRT SRSF1 SRSF12 SRSF5 SRSF7 SRSF8 SRSF9 SSBP1 SSR3 SSR4 SSRP1 STAU1 STOML2 STT3A STX18 STX6 STXBP3 SUCLG1 SUCO SUDS3 SUGP2 SUGT1 SUMO1 SUPT16H SUPT5H SUPT6H SURF6 SUV39H1 SUV39H2 SUZ12 SYBU SYF2 SYNCRIP TAF15 TAF1B TAF2 TAF5L TAF6L TARBP1 TARBP2 TARDBP TARS1 TARS2 TASOR TASOR2 TBK1 TBKBP1 TBL2 TBL3 TCEA1 TCERG1 TCF20 TCOF1 TCP1 TDP1 TECR TELO2 TENT4B TERF2 TES TEX10 TFIP11 THAP11 THEM6 THOC1 THOC2 THOC3 THOC5 THOC6 THRAP3 THUMPD3 TIA1 TIAL1 TICRR TIGD2 TIMM50 TJP2 TLE3 TMEM131 TMEM38B TMPO TMT1A TNPO1 TNRC18 TOE1 TOMM70 TONSL TOP1 TOP2A TOP2B TOP3A TOP3B TOPBP1 TOR1AIP1 TOX4 TP53 TP53BP1 TRABD TRAF2 TRAFD1 TRAM1 TRIM24 TRIM25 TRIM26 TRIM27 TRIM28 TRIM32 TRIM33 TRIM4 TRIP12 TRIP4 TRMT1 TRMT10C TRMT1L TRMT2A TRRAP TSFM TSLIG3A TSPYL2 TSR1 TTC21B TTC6 TTF2 TTK TUBAL3 TUBB2B TUBB3 TUBB6 TUBGCP2 TUBGCP3 TUBGCP4 TUFM TUT7 TXNDC17 TXNL4A TYK2 TYSND1 U2AF2 U2SURP UACA UBAP2L UBE2C UBE2M UBE3C UBL5 UBR4 UBR5 UBTF UFL1 UFSP2 UMPS UNC45A UNK UPF1 UQCC5 UQCRC1 UQCRC2 URB1 URB2 USP10 USP16 USP3 USP39 USP42 UTP11 UTP14A UTP15 UTP18 UTP20 UTP3 UTP4 UTP6 UTRN UXT VANGL1 VARS1 VCAN VCP VDAC1 VDAC2 VEZF1 VIM VIRMA VPS16 VPS18 VPS26A VPS33B VPS52 VPS53 VPS72 VRK2 WAPL WBP11 WDHD1 WDR18 WDR33 WDR43 WDR48 WDR5 WDR70 WDR75 WDR76 WDR77 WDR82 WDR83 WIPI2 WIZ WRNIP1 WTAP WWP1 WWP2 XPC XPOT XRCC1 XRCC3 XRCC5 XRCC6 XRN1 XRN2 YARS2 YBX3 YEATS4 YJU2B YLPM1 YTHDC1 YTHDC2 YTHDF2 ZBTB10 ZBTB33 ZBTB34 ZBTB4 ZC3H11A ZC3H13 ZC3H14 ZC3H15 ZC3H18 ZC3H4 ZC3H7A ZC3H7B ZC3HAV1 ZCCHC10 ZCCHC17 ZCCHC8 ZCCHC9 ZFHX3 ZFHX4 ZFR ZGPAT ZIC2 ZKSCAN1 ZKSCAN8 ZMAT2 ZMYM1 ZMYM2 ZMYM3 ZMYM4 ZMYND11 ZMYND8 ZNF146 ZNF24 ZNF280C ZNF281 ZNF318 ZNF326 ZNF384 ZNF483 ZNF512B ZNF592 ZNF598 ZNF638 ZNF644 ZNF687 ZNF711 ZNF92 ZRANB2 ZSCAN25 ZW10
Column: mmc2.xlsx-RNAPII-IP-Gene_names

Genes (175): ABI1 ACAA1 ADAM22 ADD3 ADGRB2 AFF4 APTX ARAP1 ARHGEF1 ARHGEF28 ARID1B ASXL1 ATF2 ATP11C ATP5IF1 ATXN2L ATXN7L1 BAIAP2 BCL2L11 BEND7 BLTP3B BPTF BRD1 BRD9 CALCOCO1 CALHM2 CAMKMT CAPN10 CARS2 CASZ1 CCNL2 CDCA2 CDCA7L CDK8 CENPC CENPT CEP164 CEP170 CEP70 CFLAR CHD1 CHD8 CLCN5 CLK1 COBL COL14A1 COLGALT1 CSNK1D CUX1 CXorf38 DEDD2 DENND10 DGAT1 DHX33 DOT1L DPH2 DTNB EFCAB13 EGLN3 ELMOD3 FAM13B FAM219B FAM234B FHOD3 FKTN GAA GNPAT GPBP1L1 GPR180 GSTZ1 GTF2H2 GTF3C1 GULP1 HACD1 HCFC1 HMG20B HNRNPUL1 HYCC1 IDH3B IKBIP INTS10 INTS11 IRAK1BP1 KALRN KAT2A KIF23 KMT2C LAS1L LEF1 LIG1 LUC7L MAP9 MAPKAP1 MDM2 MELK MFF MUS81 MYO10 NASP NDUFS1 NEK4 NFASC NFATC1 NFYC NOTCH2 NPIPB9 NSD1 NUP98 OSBPL9 PABPC4 PBLD PFKFB2 PHF6 PLEKHH2 PNMA8A PNPLA8 PPHLN1 PPP4R4 PRKAG2 PRPF39 PSMD4 PTCH1 RACGAP1 RASEF RELA RHOT1 RND3 RPL7L1 RPLP1 RSRC2 SAXO6 SCAF4 SCML1 SEC61A2 SECISBP2 SEPTIN10 SETD4 SETD5 SIK3 SLC22A15 SLC35E2B SLC39A1 SLC4A4 SLC6A15 SLC7A2 SLFN11 SMARCD1 SNCAIP SRRM1 STIL STK25 TAF1A TAMM41 TAPBP TATDN3 TCAIM TMEM33 TNC TRIM5 TSPYL2 TUT7 UPF3A VAX1 VPS13A WASF1 WDR73 WIPI2 YAF2 YAP1 ZKSCAN8 ZMIZ1 ZNF226 ZNF555 ZNF711 ZSWIM7
Column: mmc4.xlsx-Control_vs_TFIISmut_R1-Unnamed_2
Caption: 2010. Relative to parental cells, hundreds of splicing events were affected by TFIISmut expression (**Table S3**)  Table S3. MISO Splicing Event, Related to Figure 3

Genes (95): ADCY1 AGO3 AGPAT4 AMOTL1 ANKRD36B ATF7 ATP11B ATP13A3 ATXN2L BACE1 BAZ1A BCL11B BRPF1 BRSK2 C1orf216 C21orf58 CCDC74A CENPT CEP170 CHID1 CNOT4 COPE CPAP DAB2IP DCAF11 DEF8 DGAT1 DOCK5 DST EP400 EPB41L3 FGFR1OP2 FNBP1 GPR137 GRB10 HELZ HES4 HNRNPR HSF2 ICMT IFFO1 IKZF3 INIP KAT2A KCNC4 KIF13B L3MBTL1 LARP1B LRRC42 MARK2 MTF2 NTPCR NUMB ODF2L OSBPL9 P4HA2 PARP6 PAX3 PEX5 PHF3 PHPT1 PI4KB PIGS PNISR PSMB10 RAD51C REEP2 RPS6KC1 RREB1 RUNX1 SCRIB SGO2 SKIC2 SLC6A15 SNX22 SPATA20 STIL SUFU TCF25 TEX15 TNRC18 TPGS2 TRAPPC13 TRIM37 TRIM4 TRMT1 USP40 VWA8 WDR73 WSB1 ZBED11 ZCCHC8 ZFX ZMAT3 ZNF839
Column: mmc4.xlsx-Control_vs_TFIISmut_R2-Unnamed_2
Caption: 2010. Relative to parental cells, hundreds of splicing events were affected by TFIISmut expression (**Table S3**)  Table S3. MISO Splicing Event, Related to Figure 3

Genes (169): ACSL4 AKAP9 ALCAM ANKRD11 ANLN AP2A2 APTX ARFGAP1 ARMC1 ATF2 BAX BCKDHB BFAR BPTF BRD8 BUD13 C11orf68 C21orf58 CAMKMT CD46 CDC27 CEP170 CLASP1 CLSTN1 CRK CS CTSV CUX1 CYP39A1 CYREN DAXX DDX51 DENND10 DGCR8 DLL1 DNAJC18 DOCK7 DST DTYMK DYNC1I2 EML4 ENTPD6 EP400 EZH1 FAM135A FAM13A FEZ1 FIS1 FMR1 GDI2 GLIPR2 GPALPP1 GPR137 HNRNPC HSPA8 HYCC1 IFT22 IFT88 IKBKB IMMT INTS10 INTS11 ITPRID2 KIAA1217 KIAA1328 KIF2C KIF7 KMT5B LDLR LIPG LITAF LRRC41 MCM9 MICAL1 MID1 MLH1 MPHOSPH8 MPI MVB12A MYO10 NAA16 NCOA1 NDEL1 NF1 NFATC1 NSD1 NUMB ORC6 PARD3 PHTF1 PIGG PLEKHA8 PLSCR1 PNISR PPARG PPCDC PPP1R9A PPP2R5C PTCH1 PTGES2 PTPRD RAB9A RABEP1 RAD54B RAP1GDS1 RELA REV1 RICTOR RNF146 RNF19B RNF43 RTKN RWDD2B SAP130 SAXO6 SCAF4 SCMH1 SCML1 SCYL2 SEC16A SEPTIN9 SERBP1 SGO2 SIGIRR SKIC2 SKP2 SLBP SLC37A4 SLC41A3 SLC4A8 SLC66A1 SMAD1 SMPD4 SNAPC5 SPG7 STAT1 STRAP SUGP1 TBL2 TLCD3A TLE1 TMEM116 TMEM94 TMSB15B TNIP1 TNRC18 TRAPPC12 TRIM5 TRIM68 TRPC1 TTC23 TUT4 TUT7 ULK2 UPF3A USP33 WARS1 WDR11 WRN ZFAT ZMYM2 ZNF177 ZNF226 ZNF3 ZNF517 ZNG1A ZNRF3 ZSCAN26 ZSWIM7
Column: mmc4.xlsx-Control_vs_TFIISmut_R3-Unnamed_2
Caption: 2010. Relative to parental cells, hundreds of splicing events were affected by TFIISmut expression (**Table S3**)  Table S3. MISO Splicing Event, Related to Figure 3

Genes (81): AFF4 ANKRD44 ARHGEF1 ARID1B ATXN7L1 BCCIP BLTP3B BORCS8 CALHM2 CAMKMT CASZ1 CDK11B CENPC CEP70 CFLAR CHM COL14A1 COLGALT1 CUX1 DIP2C DIS3L2 DISC1 DOCK4 DPYD EDA EFCAB13 EGLN3 FAM13A FANCD2 GNPAT GTF2H2 GULP1 HACD1 HAND2 HERC4 HNF1A IKBIP JADE1 KALRN KANSL1L LAP3 LRBA MYO10 NFASC NOTCH2 NPIPB7 OPHN1 PBLD PCDH7 PCSK6 PFKFB2 POLR1C PPP4R4 PRDM5 PREX2 PRKAG2 RAD51B RASEF SAMD12 SAXO6 SEC61A1 SETD4 SLC22A15 SLC23A2 SLC2A13 SLC4A4 SLC6A15 SMN1 SOX6 ST8SIA4 TRAPPC13 TRIM5 TUT7 UBAP2L VAX1 VPS13A WWOX YAF2 ZMIZ1 ZNF226 ZNG1B
Column: mmc4.xlsx-ALE_events_-_Genes-Unnamed_2
Caption: 2010. Relative to parental cells, hundreds of splicing events were affected by TFIISmut expression (**Table S3**)  Table S3. MISO Splicing Event, Related to Figure 3

Genes (41): ADCY1 AGO3 ANKRD36B ATP11B CCDC74A CNOT4 CNTLN CPAP DEF8 DHRS7 DIS3L2 DST FAM13A GLIS3 HELZ IQCH JADE1 KCNC4 L3MBTL1 LARP1B MTFR1 NEIL3 NUP37 PAX3 PCDH7 PDSS2 RASA4 RPL31 SGO2 SH3BP1 SLC2A13 SLC6A15 SMN1 SUFU TNRC18 TPGS2 TRIM4 USP40 VWA8 WWOX ZFX
Column: mmc4.xlsx-ALE_events_-_Genes-Unnamed_4
Caption: 2010. Relative to parental cells, hundreds of splicing events were affected by TFIISmut expression (**Table S3**)  Table S3. MISO Splicing Event, Related to Figure 3

Genes (103): AFG2A AKAP9 ANKRD11 BAX BAZ2B BFAR BUD13 CAMKMT CCDC181 CEP120 CEP83 CFLAR CLASP1 CNPY2 CNTLN CTSV CUX1 DAXX DHRS7 DIS3L2 DLL1 DNAJC12 DST EMC6 EML4 ENTPD6 EPB41L5 ERCC1 EZH1 FEZ1 GLIPR2 GPALPP1 HERC4 IFT88 IKBKB IMMT ITIH4 JADE1 KIAA1328 KMT5B KYAT3 LIPG LRBA LYST MATCAP2 MID1 MPHOSPH8 MVB12A MYO10 NCOR1 NDE1 NF1 ORC6 PCDH7 PDGFRA PHKG2 PKP4 PLEKHA8 PLSCR1 PPARG PRRC2C PTPRK PYGL RABEP1 RAD54B RICTOR RNF220 RPL31 SAMD12 SAXO6 SCYL2 SGO2 SKP2 SLC2A13 SLC41A3 SLC4A8 SOX6 SPEG ST8SIA4 STAT1 TBC1D8B TLE1 TMEM116 TMEM68 TNRC18 TRAPPC13 TRIM46 TRPM3 TTLL5 TUT4 TUT7 UNC5CL WDFY3 WDR11 WIPF1 WWOX ZBTB25 ZEB2 ZFR ZNF226 ZNF517 ZNG1A ZNRF3
Column: mmc4.xlsx-ALE_events_-_Genes-Unnamed_6
Caption: 2010. Relative to parental cells, hundreds of splicing events were affected by TFIISmut expression (**Table S3**)  Table S3. MISO Splicing Event, Related to Figure 3

Genes (218): ABCA7 ACVRL1 ADAM12 ADAMTS15 ADAMTS3 ADGRL3 ADK AKAP6 AMY2B AQP3 ARHGEF16 ARL15 ARMCX2 ATP1A3 ATXN10 CA2 CABYR CADPS CADPS2 CAMK1D CCDC102B CDCP1 CDH11 CHRDL1 CHSY3 CITED2 CLDN1 CLYBL CNN2 CNTN1 CORO2B CPS1 CRACDL CSMD2 CYBB CYP26A1 DCAF10 DCLK1 DHRS2 DHRSX DIAPH2 DLEU7 DNAAF3 DYNLT2B EBF1 EDA EFNB2 EMILIN2 ENTREP2 EOMES EPHA6 EPHB1 ERBB4 EXOC4 FAM111B FBXL17 FBXO36 FHIT FHOD3 FILIP1L FOXA3 FOXQ1 FRMPD4 FZD8 GADD45B GIPC3 GLDN GPC6 GPR157 GRID1 GRIP1 GRM8 H1-0 H1-6 HAP1 HDAC9 HIF3A HLA-DMB HLA-DOA HNMT HOXA9 HS6ST3 HSPE1-MOB4 HTRA1 IFI35 IKZF2 IMMP2L INSYN2A IRS4 ITGB8 JUNB JUND KAT14 KCNJ8 KCNK12 KCNQ5 KDF1 KICS2 KIF26B KIF6 LPP LRATD2 LRRC4 LRRTM2 LSAMP MAFA MAP4K1 MCTP1 MMP14 MPP2 MVP MYH15 NACAD NDRG1 NDST4 NEBL NGFR NHS NKAIN2 NLGN1 NMRK1 NPAS3 NR2E1 NTS NUDT18 P2RX5 PARD3B PARP16 PARVB PCDH10 PCDH19 PCDH7 PCDH9 PCDHGA4 PCYT1B PDGFD PGR PLEK2 PLXDC2 PLXNA4 PNMA6A PNMA8A PNPLA4 PPA2 PPP1R3F PRKG1 PTPN6 PUDP RAB39B RAC3 RAMP1 RBMS3 RINL RNF122 RNF135 SCN2A SDK1 SEMA5A SFN SHC3 SLC13A4 SLC16A7 SLC6A17 SLC7A8 SLC8A1 SLCO3A1 SMIM19 SMIM45 SMYD3 SNORC SOCS2 SORCS1 SOX11 SPON1 SPTBN4 SSPN ST6GALNAC3 STAC3 STK39 STRC STS SUGCT SUPT3H SYT1 SYT11 TAFA5 TCEA1 TCEAL3 TDRD12 TENM4 TFPI2 THAP10 THSD4 TICAM2 TLN2 TLR6 TMED7-TICAM2 TOGARAM2 TP53I3 TRERF1 TTC28 TXLNB UBOX5 VAV1 WNT5B WWC3 WWOX XPNPEP3 XYLT1 YPEL3 ZFP2 ZKSCAN7 ZNF25 ZNF334 ZNF347 ZNF385A ZNF90 ZSWIM5
Column: mmc3.xls-WT-_vs_DE_differential_express-Unnamed_14; mmc3.xls-WT-_vs_DE_differential_express-Unnamed_15
Caption: expressed in the TFIISmut-expressing cells compared to control, the differences were modest (Figure S3A; **Table S2**)  Table S2. Differentially Expressed Genes in TFIISmut Cells, Related to Figures 3 and S3

Genes (94): ABCA7 ACVRL1 ADAMTS15 AMY2B AQP3 ARHGEF16 ARMCX2 ATP1A3 CABYR CCDC102B CDCP1 CDH11 CITED2 CLDN1 CNN2 CPS1 CYP26A1 DHRS2 DNAAF3 EFNB2 EMILIN2 EOMES FAM111B FILIP1L FOXA3 FOXQ1 FZD8 GADD45B GIPC3 H1-0 H1-6 HAP1 HLA-DMB HLA-DOA HNMT HOXA9 IFI35 INSYN2A JUNB JUND KCNK12 KDF1 LRRC4 LRRTM2 MAFA MPP2 MYH15 NACAD NDST4 NGFR NR2E1 NTS P2RX5 PARVB PCDH10 PCDH19 PCDH7 PCDH9 PCDHGA4 PDGFD PLEK2 PNMA6A PNMA8A PNPLA4 PTPN6 PUDP RAB39B RAMP1 RINL SCN2A SFN SLC13A4 SLC6A17 SLC7A8 SPTBN4 STRC STS SYT11 TCEA1 TCEAL3 TDRD12 TFPI2 TICAM2 TLR6 TOGARAM2 TP53I3 TXLNB VAV1 YPEL3 ZFP2 ZKSCAN7 ZNF334 ZNF347 ZNF385A
Column: mmc3.xls-Upregulated_genes-Table_S2_related_to_Figure_3_and_Figure_S3_Differentially_expressed_genes_in_TFIISmut_cells

Genes (124): ADAM12 ADAMTS3 ADGRL3 ADK AKAP6 ARL15 ATXN10 CA2 CADPS CADPS2 CAMK1D CHRDL1 CHSY3 CLYBL CNTN1 CORO2B CRACDL CSMD2 CYBB DCAF10 DCLK1 DHRSX DIAPH2 DLEU7 DYNLT2B EBF1 EDA ENTREP2 EPHA6 EPHB1 ERBB4 EXOC4 FBXL17 FBXO36 FHIT FHOD3 FRMPD4 GLDN GPC6 GPR157 GRID1 GRIP1 GRM8 HDAC9 HIF3A HS6ST3 HSPE1-MOB4 HTRA1 IKZF2 IMMP2L IRS4 ITGB8 KAT14 KCNJ8 KCNQ5 KICS2 KIF26B KIF6 LPP LRATD2 LSAMP MAP4K1 MCTP1 MMP14 MVP NDRG1 NEBL NHS NKAIN2 NLGN1 NMRK1 NPAS3 NUDT18 PARD3B PARP16 PCYT1B PGR PLXDC2 PLXNA4 PPA2 PPP1R3F PRKG1 RAC3 RBMS3 RNF122 RNF135 SDK1 SEMA5A SHC3 SLC16A7 SLC8A1 SLCO3A1 SMIM19 SMIM45 SMYD3 SNORC SOCS2 SORCS1 SOX11 SPON1 SSPN ST6GALNAC3 STAC3 STK39 SUGCT SUPT3H SYT1 TAFA5 TENM4 THAP10 THSD4 TLN2 TMED7-TICAM2 TRERF1 TTC28 UBOX5 WNT5B WWC3 WWOX XPNPEP3 XYLT1 ZNF25 ZNF90 ZSWIM5
Column: mmc3.xls-Downregulated_genes-Table_S2_related_to_Figure_3_and_Figure_S3_Differentially_expressed_genes_in_TFIISmut_cells

Paper: PMC6863433
